Paper: PMC7194438
Source: Rummagene, which extracts columns of genes from supplementary tables. Genes are given as human symbols even where the study used another organism, and not in the table's order.

Column: pone.0232237.s003.docx-0-Gene_symbol
Caption: **S3 Table**  Stability values of 52 candidate reference genes for human total blood samples ranked by geNorm.(DOCX)  Click here for additional data file
Genes (45): GADD45A ARF1 ELF1 TBP CASC3 GUSB CDKN1B RPLP0 LUC7L2 EIF2B1 YWHAZ MT-ATP6 CALM2 ATP5F1B B2M HSP90AB1 RPL37A PSMC4 PPIA FBXW2 POLR2A HPRT1 DIMT1 IPO8 MRPL19 CUL1 OAZ1 GAPDH PUM1 MYL6 POP4 PGK1 PAPOLA SDHA UBC HMBS PES1 CDKN1A TRIM27 TFRC ACTB RPL30 ALAS1 UBE2D2 G6PD

Column: pone.0232237.s002.docx-0-Gene_Symbol
Caption: **S2 Table**  List of 112 TaqMan assays used for RT-qPCR analysis with the QuantStudioTM 12K Flex Real-Time PCR System.(DOCX)  Click here for additional data file
Genes (96): BTNL9 GGH MTR DHFR TTPA PAPOLA IL4 GH1 MTHFD1 SLC52A1 FTH1 IFNG MYH8 BCO1 CDC20 ACADS GPX1 KLF4 SCARB1 IRAK1 SLC19A3 GSR VDR FOLR1 AK1 MT3 CD81 MTRR IL1B MT2A LIPE PRKAA1 STAT3 GPX4 MTHFR SOD2 SLC30A1 SLC19A1 MT1F THTPA ITGB1 MT1H ITGAX SOD1 CD34 LPL RPS6KB1 LUC7L2 TCN2 TXNDC5 JCHAIN SLC52A3 PPARA SOCS3 CTH PPARGC1A ARF1 TCN1 IL10 HFE SHMT1 TPK1 IL6 MZB1 COL4A1 STAT1 GCKR CYP4F2 HIF1A GYS1 IFNGR1 PDHA2 ACE MT1B SLC30A8 UCP3 IL2 TRPM7 PRDX5 MT1G SELENOP ACSL1 CKM TANK TRPM6 IGF1 PDK4 IL1RN PPARGC1B MTHFD1L ATP5F1B SECISBP2 ALDOC IGF2 SLC11A2 SLC19A2
